Paper: PMC5349956
Gene lists read by software from the paper's tables and supplementary files (Rummagene). Names were converted to human gene symbols, whatever the organism studied; row order is not kept.

Column: oncotarget-07-86816.nxml--Gene
Caption: Kit and gDNA Eraser (Takara). All the reactions were performed in triplicate, and the B**2**  QRT-PCR Primer Sequences Used in the Current StudyForwardPrdx2NANOGEPCAMCD44CD133B2M
Genes (5): B2M CD44 EPCAM NANOG PROM1
